Gene lists read by software from the paper's tables and supplementary files (Rummagene). Names were converted to human gene symbols, whatever the organism studied; row order is not kept.

Genes (10): IL10, IL13, IL15, IL18, IL2, IL4, IL5, IL6, IL7, IL9
Column: CN-21-235.nxml--Unnamed_0
Caption: **2**  Cytokines modulation by amphetaminesAmphetamine and D-AmphetamineIL-1βIL-2-IL-4IL-5IL-6IL-8IL-10TNF-αMethamphetamineIL-7IL-9IL-12p70IL-13IL-15IL-17aIL-18IFN-γ3, 4-Methylenedioxymethamphetamine (MDMA)IL2

Paper: PMC10190137
